Paper: PMC7488427 (part 3 of 3)
Source: Rummagene, which extracts columns of genes from supplementary tables. Genes are given as human symbols even where the study used another organism, and not in the table's order.

Column: 12943_2020_1259_MOESM3_ESM.xlsx-Sheet1-Symbol
Genes (1492): A2M, A2ML1, AADAC, AASS, ABAT, ABCA10, ABCA5, ABCA6, ABCA8, ABCA9, ABCB1, ABCC9, ABLIM1, ABTB2, ACACB, ACADL, ACADS, ACADSB, ACADVL, ACER2, ACKR1, ACKR5, ACO1, ACOT7, ACOX2, ACSBG1, ACSM5, ACSS2, ACTG2, ACVR1C, ADAM22, ADAMDEC1, ADAMTS1, ADAMTS14, ADAMTS15, ADAMTS5, ADCY5, ADCY9, ADGRA2, ADGRB3, ADGRF5, ADGRL4, ADH1B, ADH4, ADIPOQ, ADRA1A, ADRA2A, ADRB1, ADRB2, AFAP1L1, AFAP1L2, AFF1, AGR3, AK5, AK7, AKAP11, AKAP12, ALAD, ALB, ALDH1A2, ALDH2, ALDH6A1, ALPK2, ALX3, ALX4, ALYREF, AMIGO2, AMOTL2, AMPD3, AMY2B, ANGPT4, ANGPTL5, ANGPTL7, ANK2, ANKFN1, ANKRD29, ANKRD34C, ANKRD36C, ANKRD40, ANLN, ANO1, ANO2, ANXA9, AOC3, AOX1, APBB2, APCDD1, APH1A, APOB, APOC1, APOLD1, AQP1, AQP7, ARAP3, AREG, ARHGAP11A, ARHGAP20, ARHGAP22, ARHGAP23, ARHGAP31, ARHGEF15, ARHGEF25, ARID5B, ARL4A, ARMC3, ARPC1B, ARRB1, ART4, ASF1B, ASPA, ASPM, ASPN, ASPNAT, ASTN1, ATAD2, ATF7, ATIC, ATOH8, ATP1A2, ATP1B2, ATP1B3, ATP2B4, ATP6V0B, ATP7B, AUNIP, AURKA, AURKB, AVPR2, B3GNT7, BAK1, BCAM, BCL2, BCL6B, BGN, BICRAL, BIRC5, BLM, BMAL2, BMERB1, BMP4, BMP8A, BMX, BOC, BPIFA1, BRCA2, BSN, BTG2, BTNL9, BUB1, BUB1B, BYSL, C14orf132, C14orf180, C16orf89, C17orf58, C1QTNF6, C1QTNF9, C1orf115, C5orf46, C7, C8orf34, CA4, CA9, CABP1, CACHD1, CACNA1B, CACNA2D1, CACNA2D2, CACNA2D3, CACNB4, CADM2, CALCOCO2, CALML3, CAMP, CAPN11, CAPN6, CAPS, CASC3, CASP14, CASQ2, CAV1, CAV2, CAVIN2, CBLN1, CBS, CBX2, CBX6, CBX7, CCDC158, CCDC167, CCDC170, CCDC178, CCDC3, CCDC69, CCDC78, CCDC8, CCDC85A, CCL13, CCL14, CCL16, CCL20, CCL28, CCL7, CCL8, CCM2L, CCN1, CCN4, CCNA2, CCNB1, CCNB2, CCNE1, CCNE2, CCNG2, CCNQ, CCR1, CCR7, CCR8, CCT3, CCT5, CCT6A, CCZ1, CD300LG, CD302, CD34, CD36, CD38, CD52, CD68, CD80, CD86, CD93, CD99L2, CDC20, CDC25A, CDC6, CDC7, CDCA2, CDCA3, CDCA5, CDCA7, CDCA8, CDH20, CDH23, CDK1, CDKN1C, CDKN2A, CDKN3, CDO1, CDON, CDT1, CEL, CEMIP, CENPA, CENPE, CENPF, CENPI, CENPL, CENPM, CENPN, CENPO, CENPU, CENPW, CEP170B, CEP55, CEP68, CFAP46, CFAP69, CFD, CFL1, CFTR, CHAC1, CHCHD2, CHL1, CHML, CHPF, CHRDL1, CHRNB2, CHST6, CIDEA, CILP2, CIP2A, CIT, CKAP2, CKAP2L, CKAP4, CKMT2, CKS2, CLDN1, CLDN11, CLDN14, CLDN5, CLDN6, CLEC14A, CLEC3B, CLEC5A, CLEC7A, CLIC3, CLSPN, CLSTN2, CNIH2, CNN1, CNR1, CNTFR, CNTN3, COL10A1, COL11A1, COL11A2, COL17A1, COL1A1, COL24A1, COL25A1, COL2A1, COL4A6, COL5A2, COL6A6, COL9A3, COLGALT1, COMP, COPE, CORO2B, CORO7, COX6B1, COX8A, COXFA4, COXFA4L2, COXFA4L3, CPA4, CPA6, CPE, CPEB1, CRB1, CRIM1, CRTAP, CSAD, CSAG1, CSAG2, CSN3, CSPG4, CSRNP3, CST1, CSTB, CT83, CTAGE8, CTHRC1, CTNNA3, CTPS1, CTSB, CTSD, CTSL, CTSV, CTSZ, CTTNBP2, CX3CL1, CXCL10, CXCL11, CXCL12, CXCL14, CXCL2, CXCL8, CXCL9, CXCR4, CYB5D1, CYBA, CYBRD1, CYGB, CYP2A6, CYP2U1, CYP3A4, CYP4A11, CYP4B1, CYP4F12, CYP4F22, CYP4X1, CYTH3, CYYR1, DAB1, DAD1, DCAF13, DCUN1D3, DDR2, DDX39A, DEFB132, DEK, DENND2A, DEPDC1, DEPDC1B, DEPP1, DES, DIAPH3, DIPK2B, DIRAS3, DIXDC1, DKK1, DKK2, DLC1, DLGAP5, DLK2, DLL4, DMD, DNA2, DNAAF5, DNAH17, DNAH6, DNAH7, DNAJB4, DNAJC9, DNAL1, DNALI1, DOC2B, DONSON, DPP6, DPT, DPY19L2, DPYSL2, DRAP1, DSCAML1, DTL, DTX1, DYNC2I2, E2F1, E2F8, EBF1, EBF3, ECSCR, EDN2, EDN3, EDNRB, EEF1AKMT4, EEPD1, EGFL7, EGFLAM, EGFR, EGLN3, EGR1, EHD2, EIF6, ELOB, ELOVL2, EMCN, ENAH, ENO1, ENPP2, EPAS1, EPB42, EPHB2, EPHX2, EPS8, EPYC, ERBB4, ERCC6L, ERG, ERICH3, ERMN, ESAM, ESM1, ESPL1, ESR1, EXO1, EZH1, F10, F11R, F12, F3, F8, FABP4, FAM107A, FAM110D, FAM111B, FAM124A, FAM13C, FAM149A, FAM162B, FAM180B, FAM47E, FANCA, FANCB, FAP, FAXDC2, FBLN5, FBXL15, FBXL20, FBXO32, FCER1G, FCGBP, FCGR1A, FCGR2A, FCGR3A, FEN1, FGF1, FGF10, FGF14, FGF2, FGFR1, FHL5, FIP1L1, FLT4, FLVCR2, FMO2, FMOD, FN1, FNIP1, FOS, FOSB, FOXG1, FOXI2, FOXM1, FOXN3, FOXO1, FPR3, FREM1, FRMD1, FRMPD2, FRY, FTL, FTO, FUT7, FZD4, FZD8, G0S2, GABBR2, GABRA2, GABRA3, GABRQ, GALNT14, GALNT15, GALNT16, GALNT8, GALR1, GAPDH, GAS2L3, GAS7, GBP5, GCNT3, GDF10, GDI2, GEN1, GFRA1, GFUS, GID4, GIMAP1, GIMAP8, GINS1, GINS4, GIPC1, GJB2, GLDN, GLI3, GLRA3, GLYAT, GNAI1, GNAL, GNG5, GOLGA8M, GPD1, GPER1, GPIHBP1, GPR146, GPR19, GPR88, GPRASP1, GPRASP2, GPSM2, GPT2, GPX3, GRIA1, GRIA4, GRIK3, GRIN2B, GRPR, GSN, GSTM2, GSTM3, GSTM5, GTF3A, GTPBP4, GTSE1, GYG2, H1-1, H1-2, H1-4, H1-5, H1-6, H2AC11, H2AC12, H2AC13, H2AC14, H2AC16, H2AC17, H2AC18, H2AC19, H2AC25, H2AC4, H2AC7, H2AC8, H2AX, H2AZ1, H2BC1, H2BC11, H2BC12, H2BC13, H2BC14, H2BC15, H2BC17, H2BC18, H2BC26, H2BC3, H2BC5, H3C1, H3C10, H3C11, H3C12, H3C13, H3C14, H3C15, H3C2, H3C3, H3C7, H4C11, H4C12, H4C13, H4C14, H4C3, H4C4, H4C8, H4C9, HAPLN1, HAS3, HASPIN, HBA1, HBEGF, HCAR1, HCN2, HDAC5, HEPACAM, HERC2, HES6, HEY1, HEY2, HIP1, HJURP, HLF, HMCN2, HMGA1, HMGB2, HMGB3, HMGCS2, HMMR, HOGA1, HOMER3, HORMAD1, HOXA2, HOXA4, HOXA5, HOXB3, HOXB4, HOXC11, HOXC12, HOXC13, HOXD8, HPDL, HPSE2, HPX, HS3ST2, HS3ST4, HSD17B13, HSD17B6, HSDL2, HSP90AA1, HSPA12A, HSPB6, HSPE1, HTATIP2, HTN1, HTR3A, HYCC1, IBSP, ICOS, ID4, IDO1, IGDCC4, IGF1R, IGF2, IGF2BP1, IGF2BP3, IGFBP4, IGFBP6, IGIP, IGSF1, IGSF10, IGSF6, IL21R, IL2RA, IL33, IL6ST, INA, INMT, INSYN2B, IQCJ, IQGAP3, IRAK1, IRS1, ISG15, ISLR2, ISM1, ITGA3, ITGA7, ITIH3, ITIH5, ITM2A, ITPA, ITPR1, ITSN1, JAM2, JAM3, JPT1, JTB, KANK3, KBTBD12, KCNA3, KCNA4, KCNB1, KCNH5, KCNIP2, KCNJ10, KCNJ3, KCNJ6, KCNK1, KCNK3, KCNMB1, KCTD12, KDELR3, KDM1B, KDR, KHDRBS3, KIAA0319, KIF11, KIF13B, KIF14, KIF15, KIF18A, KIF18B, KIF1A, KIF23, KIF26B, KIF2C, KIF4A, KIFC1, KIT, KLB, KLF15, KLF2, KLHDC1, KLHDC8A, KLHL13, KLHL29, KLHL3, KLHL30, KLHL31, KLK3, KNL1, KNSTRN, KPNA2, KRT14, KRT222, KRT6A, KRT75, KRT80, KRT81, KRT86, LACRT, LAD1, LALBA, LAMA2, LAMA3, LAMA4, LAMB2, LANCL2, LAPTM4B, LAPTM5, LARP6, LDB3, LEP, LEPR, LHCGR, LHFPL6, LHX6, LIFR, LILRB4, LIMK1, LIMS2, LIPE, LLGL2, LMNB1, LMNB2, LMO3, LMOD1, LMX1A, LOC102723475, LPL, LRP1, LRRC15, LRRC2, LRRC38, LRRC43, LRRN3, LRRN4CL, LSM4, LSR, LTBP2, LTBP4, LYPD6, LYRM1, LYRM9, LYVE1, LYZ, MAB21L1, MAD2L1, MAEL, MAGEA11, MAGEA12, MAGEA2, MAGEA2B, MAGEA3, MAGEA4, MAGEA6, MAGED1, MAGI2, MAMDC2, MAOA, MAP1LC3C, MAP2K6, MAP3K20, MAPK13, MAPT, MAST4, MATN2, MCAM, MCC, MCM10, MCM4, MCM5, MCM6, MCM7, MDGA2, MED13L, MEIS1, MEIS2, MELK, MEOX1, MEOX2, MFAP2, MFSD12, MGAT3, MIF, MKI67, MKRN3, MLXIPL, MLYCD, MMD, MME, MMP1, MMP11, MMP12, MMP13, MMP16, MMP24, MMP28, MMP7, MMP9, MMRN1, MMRN2, MMS22L, MND1, MOB3B, MOCS1, MPDZ, MPP2, MPP7, MRAP, MRPL12, MRPL13, MRPL14, MRPS12, MRPS17, MRTFB, MS4A15, MSLN, MSR1, MT-CO2, MTCL1, MTERF2, MTFR2, MTHFD1L, MTHFD2, MTMR10, MTURN, MUC6, MUSTN1, MXRA7, MYBL2, MYCT1, MYH11, MYLK, MYOC, MYOCD, MYOM1, MYRIP, MYZAP, NATD1, NBPF1, NCAPG2, NCAPH, NDC80, NDN, NDUFA1, NDUFA13, NDUFS3, NDUFS5, NDUFS6, NEIL3, NEK10, NEK2, NEK6, NETO1, NEURL1B, NFE2L3, NFIB, NIBAN1, NKAIN2, NKAPL, NKX2-2, NKX3-2, NME1, NME2, NME5, NMNAT2, NMU, NNAT, NOP10, NOP56, NOVA1, NPR1, NPY2R, NR2F1, NR3C2, NR4A1, NR4A2, NR5A2, NRG1, NRG2, NRP1, NTRK2, NUAK1, NUDT1, NUF2, NUSAP1, NWD2, NXPH3, NXPH4, NYAP1, ODAM, ODC1, OIP5, OLAH, OLR1, OPN3, OR2B6, ORC1, ORC6, ORMDL3, OTC, P4HA3, PACC1, PAK3, PALM, PALM2AKAP2, PALMD, PANX1, PANX2, PAQR4, PARD3B, PARP1, PARPBP, PARVA, PAX6, PBK, PCDH18, PCDH19, PCDH8, PCDHB13, PCK1, PCLAF, PCNA, PCOLCE2, PCSK2, PCSK5, PDE1B, PDE1C, PDE2A, PDE3A, PDE3B, PDE7B, PDE8B, PDGFA, PDK1, PDK2, PDK4, PDZD2, PDZD4, PDZK1IP1, PDZRN3, PEAK1, PEAR1, PECAM1, PEDS1-UBE2V1, PENK, PER1, PERP, PFDN2, PFKFB1, PFKFB3, PGAP4, PGAP6, PGK1, PGM5, PGR, PHF21B, PHLDB1, PHLDB2, PI15, PI16, PIEZO2, PIF1, PIK3AP1, PIK3C2B, PIK3C2G, PIK3C3, PILRA, PIMREG, PIP4K2B, PITX1, PKD1L1, PKHD1L1, PKIA, PKM, PKMYT1, PLA2G2A, PLAAT3, PLAAT5, PLAC9, PLAT, PLAU, PLAUR, PLCH2, PLCL1, PLCXD3, PLD5, PLEKHH2, PLIN1, PLIN2, PLIN4, PLIN5, PLK1, PLK4, PLOD1, PLPP4, PLSCR4, PLXNA4, PLXNB3, PMCH, PMP2, PNMA8C, PNP, PNPLA2, PNPLA7, POLI, POLQ, POLR2J, POMC, POP1, POSTN, POU3F2, POU4F1, PPARG, PPM1D, PPP1CA, PPP1R12B, PPP1R14A, PPP1R14B, PPP1R16B, PPP1R1A, PPP4C, PRAME, PRC1, PRDM16, PREX2, PRG4, PRICKLE2, PRIMA1, PRKAR2B, PRKN, PROKR1, PRPH, PRR11, PRR27, PRR29, PRSS33, PRXL2A, PSAT1, PSCA, PSMB5, PSME2, PSME4, PSMG3, PSRC1, PTGER3, PTGS2, PTHLH, PTN, PTPN13, PTPN7, PTPRB, PTPRG, PTPRM, PTPRQ, PTPRS, PTTG1, PUF60, PURA, PYCR1, PYGM, QPCT, RAB30, RAB31, RAB5IF, RACGAP1, RAD51, RAD51AP1, RAD54L, RAI14, RAI2, RALGPS2, RAMP2, RANBP17, RAPGEF4, RASA4, RASA4B, RASIP1, RASL12, RASSF9, RBMS2, RBMS3, RBP4, RBPMS, RCC1, RCC2, RCOR2, RDH5, RECK, RECQL4, RELT, RERE, RERGL, RGS5, RHBDL3, RHCG, RHOB, RHOJ, RIC3, RIMS4, RIPK2, RNASE4, RNF125, RNF157, RNF180, RNFT2, ROBO4, RP1, RPN2, RPS10-NUDT3, RRM2, RSPO3, RTKN2, RUMY2, RUMY4, RUNDC3B, RUNX1T1, RXFP1, RXRG, S100A11, S100A2, S100A7, S100A7A, S100A8, S100A9, S100P, S1PR1, SAA1, SAA2, SAA2-SAA4, SACK1D, SAMD5, SAMD8, SASH1, SAT1, SBSN, SCARA5, SCGB1D2, SCGB2A2, SCN11A, SCN2B, SCN3A, SCN4B, SCN7A, SCUBE1, SCUBE2, SDC1, SEC61B, SEMA3G, SEMA6D, SEPHS2, SESN3, SETBP1, SGCG, SGK2, SGO1, SGO2, SH3BGRL2, SH3BP5, SH3D19, SHCBP1, SHE, SHMT2, SHROOM4, SIK2, SIX2, SIX4, SKA1, SKA3, SLAMF8, SLC12A8, SLC14A2, SLC16A1, SLC16A3, SLC16A7, SLC17A7, SLC19A3, SLC20A1, SLC24A1, SLC25A18, SLC25A19, SLC25A27, SLC25A39, SLC25A5, SLC26A3, SLC27A2, SLC2A1, SLC2A4, SLC35A2, SLC35G2, SLC39A7, SLC3A2, SLC4A4, SLC5A12, SLC5A7, SLC5A8, SLC6A4, SLC7A1, SLC7A10, SLC7A2, SLC7A5, SLC7A7, SLCO1B1, SLIT2, SLIT3, SMAD3, SMARCA2, SMC4, SMC6, SMG6, SMIM10L2A, SMOC2, SMYD1, SNCAIP, SNCG, SNRK, SNRPA1, SNRPB, SNRPC, SNRPG, SNTB2, SNX33, SNX8, SOCS2, SORBS1, SOX11, SOX17, SOX5, SOX7, SPAG5, SPARCL1, SPATA18, SPATA6, SPC24, SPC25, SPDYC, SPP1, SPRY1, SPTBN1, SPTBN4, SPX, SRARP, SRL, SRPK1, SSBP2, SSR4, SSTR1, ST3GAL4, ST6GALNAC6, STAB2, STARD9, STAT1, STAT5A, STAT5B, STC2, STIL, STK32B, STMN1, STON1, SULT1A4, SUV39H2, SVEP1, SYN2, SYNDIG1, SYNE3, SYNM, SYNPO2, SYTL4, SYTL5, TACC1, TACC3, TACR1, TAGLN2, TALDO1, TAP1, TARBP1, TARS1, TAT, TBC1D9, TBX15, TBX3, TCP11L2, TDO2, TEF, TEK, TERT, TFEC, TFPI, TFPI2, TFRC, TGFBR2, THBD, THRA, THRB, THRSP, THSD1, THSD4, THSD7A, TICRR, TIE1, TIMM17A, TIMM23, TIMP4, TJP1, TK1, TLL1, TLL2, TLX1, TM4SF18, TMC3, TMED9, TMEM123, TMEM132C, TMEM132E, TMEM147, TMEM150C, TMEM171, TMEM178A, TMEM220, TMEM221, TMEM238L, TMEM265, TMEM39A, TMEM45A, TMIGD3, TMSB10, TMSB15A, TMT1A, TMTC1, TNFRSF12A, TNFSF13B, TNIP3, TNMD, TNN, TNNT3, TNS1, TNS2, TNXB, TOP2A, TP63, TPI1, TPO, TPRG1, TPX2, TRABD2B, TRARG1, TRHDE, TRIM59, TRIP13, TROAP, TRPA1, TSHZ1, TSHZ2, TSLP, TSPAN7, TTBK2, TTC28, TTYH3, TUBA1C, TUBB, TUBB3, TXN, TXNDC5, TXNIP, TYMS, TYROBP, UBD, UBE2C, UBE2S, UBE2T, UBL5, UCP1, UFC1, UHRF1, ULBP1, ULBP2, UMODL1, UNC13C, UNC5C, UQCRH, USHBP1, USP30, VAMP2, VEGFD, VIPR1, VIPR2, VKORC1, VSIG2, VSTM4, VWC2, VWF, WDR62, WNK4, WNT7B, XIRP1, XKR4, YBX1, YKT6, YWHAH, ZBED2, ZBTB44, ZBTB46, ZCCHC24, ZFHX4, ZFP42, ZHX3, ZIC1, ZIC4, ZNF106, ZNF334, ZNF367, ZNF385D, ZNF423, ZNF480, ZNF483, ZNF560, ZNF695, ZNF716, ZNF724, ZNF728, ZPLD1, ZWINT
